Source: Rummagene, which extracts columns of genes from supplementary tables. Genes are given as human symbols even where the study used another organism, and not in the table's order.

Genes (16): ATF2, BSG, DKK1, FOXM1, FST, HHEX, INHBA, KRAS, LAMA4, MAP4K4, MMP1, MST1, PROX1, STAT3, TBX3, TGFBR3
Column: cancers-04-00945.nxml--Gene
Caption: development genes tested, and relative expression in each disease group can be found in **Supplementary Table S2**  All liver development genes tested and their relative expression in HCV-cirrhosis, HCC-cirrhotic tissues, early stage HCC and late stage HCC. Fold-change (FC) is relative to normal controlsACVR1ACVR1BACVR2AACVR2BARF6ARID5BATF2ATF7ATG7BMP2BMP4BMPR1ABMPR1BBMPR2BSGCADM1CCND1CCND2CCNE2CDH1CEBPACER1CITED2COL4A1COL4A2COL4A3COL4A4COL4A5COL4A6CPCSNK1DCTNNB1DKK1ELF5EPCAMERBB2FGF1FGF2FGF7FGF8FGFR1FGFR2FN1FOXA1FOXA2FOXM1FSTFSTL3G6PCGATA4GATA6GFRA2GPC3GRB2GREM1HAND2HDGFHEYLHGFHHEXHLXHMGA2HMGB2HNF1AHNF1BHNF4AHOXA7HSPG2ICMTID2ID3IGF2IL6STINHAINHBAINHBBINHBCINHBEIRS1IRS2ITGA3ITGA5ITGA6ITGB1ITGB4JAG1KITKLF6KRASKRT19LAMA2LAMA3LAMA4LAMA5LAMB1LAMB2LAMB3LAMB4LAMC1LAMC2LAMC3LEF1LHX2MAP2K4MAP4K4MAPK14MAPK8MDKMETMMP1MMP11MMP12MMP14MMP15MMP16MMP17MMP19MMP2MMP25MMP7MMP9MST1MTF1MYCNNDNNF1NFKB1NID1NKX2-8NOTCH2NOTCH3NR5A2NRF1NRTNONECUT1ONECUT2OSMPA2G4PHF2PIK3CAPIK3R1PROX1PTNRXRASETDB1SFRP5SMAD2SMAD3SMAD4SMAD5SMAD6SMAD7SMAD9SOX17SOX9SPP1SRPK1STAT3STEAP3TBX3TCF3TGFB1TGFB2TGFB3TGFBR1TGFBR2TGFBR3TIMP2TIMP4TNFUPF2VIMWT1XBP1YAP1ZBTB20ZHX2ZNHIT3

Genes (33): ACVR2A, BMP2, BMP4, CDH1, ELF5, FGF1, FGF2, FGF7, FGF8, FOXA1, FOXA2, GATA4, GATA6, GPC3, HHEX, HLX, IL6ST, KIT, KRT19, LHX2, MET, MMP12, MMP14, MMP19, MMP2, MMP7, NR5A2, NRTN, RXRA, SOX17, SOX9, TBX3, WT1
Column: cancers-04-00945.nxml--Liver_development_gene

Genes (26): AMHR2, BARX1, BMP3, CDH3, EGR4, FGF12, FGF17, FGF3, FLT3, FOXB1, FOXD2, GATA1, GPC4, IL12RB2, KRT17, LHX1, MMP10, MST1R, NR5A1, PSPN, RXRG, SOX1, SOX11, SPDEF, TBX2, VENTX
Column: cancers-04-00945.nxml--Non-liver_paralog

Genes (178): ACVR1, ACVR1B, ACVR2A, ACVR2B, ARF6, ARID5B, ATF2, ATF7, ATG7, BMP2, BMP4, BMPR1A, BMPR1B, BMPR2, BSG, CADM1, CCND1, CCND2, CCNE2, CDH1, CEBPA, CER1, CITED2, COL4A1, COL4A2, COL4A3, COL4A4, COL4A5, COL4A6, CP, CSNK1D, CTNNB1, DKK1, ELF5, EPCAM, ERBB2, FGF1, FGF2, FGF7, FGF8, FGFR1, FGFR2, FN1, FOXA1, FOXA2, FOXM1, FST, FSTL3, G6PC1, GATA4, GATA6, GFRA2, GPC3, GRB2, GREM1, HAND2, HDGF, HEYL, HGF, HHEX, HLX, HMGA2, HMGB2, HNF1A, HNF1B, HNF4A, HOXA7, HSPG2, ICMT, ID2, ID3, IGF2, IL6ST, INHA, INHBA, INHBB, INHBC, INHBE, IRS1, IRS2, ITGA3, ITGA5, ITGA6, ITGB1, ITGB4, JAG1, KIT, KLF6, KRAS, KRT19, LAMA2, LAMA3, LAMA4, LAMA5, LAMB1, LAMB2, LAMB3, LAMB4, LAMC1, LAMC2, LAMC3, LEF1, LHX2, MAP2K4, MAP4K4, MAPK14, MAPK8, MDK, MET, MMP1, MMP11, MMP12, MMP14, MMP15, MMP16, MMP17, MMP19, MMP2, MMP25, MMP7, MMP9, MST1, MTF1, MYCN, NDN, NF1, NFKB1, NID1, NKX2-8, NOTCH2, NOTCH3, NR5A2, NRF1, NRTN, ONECUT1, ONECUT2, OSM, PA2G4, PHF2, PIK3CA, PIK3R1, PROX1, PTN, RXRA, SETDB1, SFRP5, SMAD2, SMAD3, SMAD4, SMAD5, SMAD6, SMAD7, SMAD9, SOX17, SOX9, SPP1, SRPK1, STAT3, STEAP3, TBX3, TCF3, TGFB1, TGFB2, TGFB3, TGFBR1, TGFBR2, TGFBR3, TIMP2, TIMP4, TNF, UPF2, VIM, WT1, XBP1, YAP1, ZBTB20, ZHX2, ZNHIT3
Column: cancers-04-00945.nxml--Gene_name

Paper: PMC3650861
